Gene lists read by software from the paper's tables and supplementary files (Rummagene). Names were converted to human gene symbols, whatever the organism studied; row order is not kept.

Genes (22): AHNAK2 IQSEC3 SOX21 FAM47A NACAD ZNF880 LRP12 EBF1 KCND3 SPAG11A USP25 NT5C1A AGAP4 NUTM2E MUC4 RAD9A TAS2R43 SH2D2A RADIL LRP8 AHNAK SNCA
Column: 41598_2024_Article_60628.nxml-Table_1-Gene_name

Genes (24): PTPRC XPC DNMT1 TEK HLA-B ANKRD26 PTPRB PTCH2 BCL2 TLE2 SRP72 TRIP11 LEF1 FAT4 EPHA7 NCOA2 AGL ZNF217 AFF3 CIITA POLQ FAT1 AMER1 SETD2
Column: 41598_2024_60628_MOESM2_ESM.docx-3-Gene_name

Paper: PMC11094034
